Paper: PMC9592810
Gene lists read by software from the paper's tables and supplementary files (Rummagene). Names were converted to human gene symbols, whatever the organism studied; row order is not kept.

Column: Table_1.xlsx-supplementary_table_1-Supplementary_Table1_The_expression_levels_of_marker_genes_in_six_cell_clusters
Caption: six cell clusters were depicted by thermography, and the marker genes are shown in (**Supplementary Table 1**)  Click here for additional data file
Genes (645): ABCA10 ABCA6 ABCA8 ABCA9 ACAP1 ACTA2 ACTN1 ACTN4 ADAM28 ADAMTS1 ADAP2 ADD3 ADGRD1 ADGRF5 ADGRL4 ADIRF AEBP1 AHNAK AIF1 AKAP1 AKAP12 AKAP19 AKR1B1 ALDH1A1 ALDH2 ALOX5AP ANGPT2 ANK3 ANXA2 AOAH APBB1IP APBB2 APOBEC3G APOD APOLD1 APP ARHGAP15 ARHGAP18 ARHGAP24 ARHGAP29 ARRB2 ATP2B1 BASP1 BCAM BCL11B BCL2A1 BEX3 BGN BHLHE41 BICC1 BMP2K C11orf96 C16orf89 C1QC C1R C1S C1orf162 C3 C3AR1 C5AR1 CAB39L CADM2 CADM4 CALCRL CALD1 CALU CAPG CAV1 CAV2 CAVIN1 CAVIN2 CAVIN3 CCDC3 CCDC80 CCDC88A CCL5 CCN2 CD151 CD163 CD2 CD247 CD300A CD302 CD34 CD3D CD3E CD3G CD4 CD48 CD52 CD53 CD59 CD79A CD79B CD83 CD84 CD86 CD8A CD8B CD96 CDC42BPA CDC42EP5 CDH11 CDH19 CEBPA CFD CFH CHL1 CHN1 CLDN5 CLEC11A CLEC12A CLEC14A CLEC7A CLIC4 CLMP CLU CMTM5 CNN3 CNP CNPY3 COBLL1 COL14A1 COL18A1 COL1A1 COL1A2 COL28A1 COL3A1 COL4A1 COL4A2 COL6A3 COL8A1 COLEC12 COX4I2 COX7A1 COXFA4L2 CPE CPQ CPVL CREG1 CRIM1 CRIP2 CRISPLD2 CRYAB CSF1R CSF2RA CSF3R CSRP2 CST7 CSTA CTHRC1 CTNNAL1 CTSF CTSH CTSK CTSS CTSW CX3CR1 CXCL16 CYB5R3 CYBB CYFIP1 CYP1B1 CYRIB CYSTM1 CYYR1 DAB2 DAG1 DCN DDR2 DIO2 DKK3 DLC1 DMD DOCK2 DOCK4 DOCK8 DSE DSTN EBF1 EBF2 ECE1 ECM2 ECRG4 ECSCR EDIL3 EFEMP2 EGFL7 EGFR EHBP1 EHD2 EMCN EMILIN1 EMP2 ENAH ENDOD1 EPAS1 EPB41L4B EPHX1 EPS8 ERBB2 ERBB3 ESAM ETS1 ETV1 EVA1B EVI2A EVI2B F13A1 FBLN1 FBLN2 FBN1 FCER1G FCGR1A FCGR2A FCGR2B FCGR3A FERMT2 FEZ1 FGF2 FGFR1 FGL2 FHL2 FILIP1 FILIP1L FKBP10 FLNA FLRT2 FLRT3 FMO2 FOXC1 FOXD1 FOXD3 FPR1 FRZB FSTL1 FSTL3 FXYD1 FXYD5 FYB1 FZD2 FZD4 GAPT GAS2L3 GFRA3 GGT5 GGTA1 GJA4 GLIPR1 GLRX GLT8D2 GNB4 GNG11 GNG12 GOLIM4 GPC3 GPM6B GPR183 GPR34 GPR4 GPR65 GPX8 GUCY1A1 GZMA GZMH GZMK GZMM H2AJ HAMP HAVCR2 HCLS1 HCST HEG1 HES1 HES4 HIC1 HIF1A HIGD1B HLA-DMB HLA-DOA HLA-DQA2 HMOX1 HSPA12A ICAM3 ID1 ID3 IFI27 IFI30 IFIT3 IFITM1 IFNGR1 IFNGR2 IGFBP2 IGFBP4 IGFBP6 IGFBP7 IGSF6 IKZF3 IL13RA1 IL18 IL2RG IL32 IL34 INF2 IRF8 ISLR ISYNA1 ITGA1 ITGA6 ITGAX ITGB2 ITGB4 ITGB8 ITPR2 JAG1 JCHAIN KANK4 KCNMB4 KDM6B KIAA1755 L1CAM LAIR1 LAMA2 LAMB1 LAMB2 LAMC1 LAPTM5 LARP6 LAT2 LCK LCP1 LDB2 LGALS3 LGALS3BP LGALS9 LGI4 LHFPL6 LILRB4 LIMS1 LIMS2 LIPA LMNA LMTK1 LPAR6 LPCAT2 LPP LRP1 LRRC32 LST1 LTB LTC4S LUM LY6E LY86 LY96 LYL1 LYN LYZ MAFB MAL MARVELD1 MATN2 MBNL2 MDK MEF2A METRN MFGE8 MFSD1 MGAT4A MGLL MGP MICALL2 MINDY2 MMP2 MMRN2 MNDA MPEG1 MPZ MRAS MRTFB MS4A4A MS4A6A MS4A7 MSR1 MSRB3 MT1E MT1M MT3 MXRA7 MXRA8 MYH9 MYL9 MYLK MYO1B NAGK NAMPT NAV1 NCAM1 NCF4 NCKAP1 NCKAP1L NCOR2 NDN NDRG1 NDRG2 NES NFIB NHERF2 NID1 NKG7 NOSTRIN NOTCH3 NPDC1 NR1H3 NR2F1 NR2F2 NR4A3 NRARP NRN1 NRP1 NRXN1 NRXN3 NTM NTRK2 NUPR1 OAF OGFRL1 OGN OLFML3 OLR1 OMD OTUD1 OTULINL P2RY13 P2RY14 PABPC4 PALMD PAMR1 PAWR PCDH9 PCOLCE PCSK1N PCYOX1 PDGFRA PDGFRB PDGFRL PDLIM1 PDLIM4 PDLIM5 PDLIM7 PDZD2 PGF PHACTR1 PHLDA3 PICALM PILRA PKIG PLAAT4 PLAC9 PLAUR PLBD1 PLD4 PLEK PLEKHB1 PLEKHO1 PLLP PLOD1 PLP1 PLS3 PLXDC2 PMP2 PMP22 PODXL PON2 POU2F2 PPFIBP1 PPP1R14A PPT1 PRELP PREX1 PRNP PROS1 PRSS23 PTAFR PTCH1 PTGDS PTK2 PTP4A3 PTPRG PYCARD RAB13 RAB32 RAC2 RAMP2 RARRES2 RASGEF1B RB1 RBP1 RBPMS RCN1 RCN3 RDH10 REL RELN RGS10 RGS19 RGS5 RHOG RNASE6 RNASET2 RND3 RNF130 ROCK2 RRAS RUNX3 SASH1 SBSPON SCARA5 SCCPDH SCD SCIN SCN7A SCN9A SCRG1 SDC2 SDC3 SDCBP SELENOM SEMA3B SEMA5A SERPINA1 SERPINF1 SERPING1 SFRP4 SGCB SGK1 SH3D19 SIT1 SKAP1 SKAP2 SKIL SLC1A3 SLC22A17 SLC44A2 SLC4A7 SLC8A1 SLCO2B1 SLCO3A1 SLIT2 SNCA SNCG SNRK SOCS6 SORBS2 SORCS1 SORL1 SOX10 SOX18 SOX2 SOX9 SPARC SPARCL1 SPI1 SPINT2 SPON2 SPRY1 SPTBN1 SRPX SRPX2 SSPN ST3GAL6 STARD13 STK17A STK17B STOM SYK SYNE2 SYT11 TAGLN TAGLN2 TAOK3 TASL TBC1D10C TBX2 TBXAS1 TCEAL9 TCF4 TEAD1 TENM2 TFEC TFPI TGFB1I1 TGFBR1 TGM2 THEMIS2 TIMP1 TIMP3 TINAGL1 TJP1 TLR1 TLR2 TLR7 TM4SF1 TM4SF18 TM6SF1 TMEM176A TMEM204 TMEM98 TMOD2 TNFRSF19 TNFRSF1B TNFSF13B TNS1 TNS2 TNXB TPM1 TPM2 TREM2 TRIB1 TRIL TSC22D1 TSC22D4 TSPAN7 TTYH1 TUBA4A TUBB2B TWIST1 UACA UCHL1 UCP2 UTRN VAMP8 VCAN VGLL3 VIT VSIG4 VWA1 VWF WWTR1 XKR4 XPNPEP2 YWHAH ZBTB20 ZCCHC24 ZEB1

Column: Table_1.xlsx-supplementary_table_1-Unnamed_7
Caption: six cell clusters were depicted by thermography, and the marker genes are shown in (**Supplementary Table 1**)  Click here for additional data file
Genes (689): ABCA10 ABCA6 ABCA8 ABCA9 ACAP1 ACTA2 ACTN1 ACTN4 ADAM28 ADAMTS1 ADAP2 ADD3 ADGRD1 ADGRF5 ADGRL4 ADIRF AEBP1 AHNAK AIF1 AKAP12 AKAP19 AKR1B1 AKR1C3 ALDH1A1 ALDH2 ALOX5AP ANGPT2 ANK3 ANXA2 AOAH APBB1IP APBB2 APOBEC3G APOD APOLD1 APP ARHGAP15 ARHGAP18 ARHGAP24 ARHGAP29 ARRB2 ATP2B1 BASP1 BCAM BCL11B BCL2A1 BEX3 BGN BHLHE41 BICC1 BMP2K C11orf96 C12orf57 C16orf89 C1QC C1R C1S C1orf162 C3 C3AR1 C5AR1 CAB39L CADM2 CADM4 CALCRL CALD1 CALU CAPG CAV1 CAV2 CAVIN1 CAVIN2 CAVIN3 CCDC3 CCDC80 CCDC88A CCL5 CCN1 CCN2 CD151 CD163 CD2 CD247 CD248 CD300A CD302 CD34 CD37 CD3D CD3E CD3G CD4 CD48 CD52 CD53 CD59 CD69 CD79A CD79B CD83 CD84 CD86 CD8A CD8B CD96 CDC42BPA CDC42EP5 CDH11 CDH19 CEBPA CFD CFH CHL1 CHN1 CLDN5 CLEC11A CLEC14A CLEC7A CLIC4 CLMP CLU CMTM5 CNN3 CNP CNPY3 COBLL1 COL14A1 COL15A1 COL18A1 COL1A1 COL1A2 COL28A1 COL3A1 COL4A1 COL4A2 COL6A1 COL6A2 COL6A3 COL8A1 COLEC12 COX4I2 COX7A1 COXFA4L2 CPE CPQ CPVL CREG1 CRIM1 CRIP1 CRIP2 CRISPLD2 CRYAB CSF1R CSF2RA CSF3R CSRP1 CSRP2 CST7 CSTA CTHRC1 CTNNAL1 CTSF CTSH CTSK CTSS CTSW CX3CR1 CXCL12 CXCL16 CYB5R3 CYBB CYFIP1 CYGB CYP1B1 CYRIB CYSTM1 CYYR1 DAB2 DAG1 DCN DDR2 DIO2 DKK3 DLC1 DMD DOCK2 DOCK4 DOCK8 DSE DSTN EBF1 EBF2 ECE1 ECM2 ECRG4 ECSCR EDIL3 EFEMP2 EGFL7 EGFR EHBP1 EHD2 EMCN EMILIN1 EMP2 ENAH ENDOD1 EPAS1 EPB41L4B EPHX1 EPS8 ERBB2 ERBB3 ESAM ETS1 ETS2 ETV1 EVA1B EVI2A EVI2B F13A1 FBLN1 FBLN2 FBN1 FCER1G FCGR1A FCGR2A FCGR2B FCGR3A FERMT2 FEZ1 FGF2 FGFR1 FGL2 FHL2 FILIP1 FILIP1L FKBP10 FLNA FLRT2 FLRT3 FMO2 FN1 FOXC1 FOXD1 FOXD3 FPR1 FRZB FSTL1 FSTL3 FXYD1 FXYD5 FXYD6 FYB1 FZD2 FZD4 GAPT GAS2L3 GAS7 GFRA3 GGT5 GGTA1 GIMAP7 GJA4 GLIPR1 GLRX GLT8D2 GNB4 GNG11 GNG12 GOLIM4 GPC3 GPM6B GPR183 GPR34 GPR4 GPR65 GPX8 GUCY1A1 GZMA GZMH GZMK GZMM H2AJ HAMP HAVCR2 HCLS1 HCST HEG1 HES1 HES4 HIC1 HIF1A HIGD1B HLA-DMB HLA-DOA HLA-DQA2 HMOX1 HOPX HSPA12A HSPG2 ICAM3 ID1 ID3 IFI27 IFI30 IFIT3 IFITM1 IFNGR1 IFNGR2 IGFBP2 IGFBP4 IGFBP5 IGFBP6 IGFBP7 IGSF6 IKZF3 IL13RA1 IL18 IL2RG IL32 IL34 INF2 IRF8 ISLR ISYNA1 ITGA1 ITGA6 ITGAX ITGB2 ITGB4 ITGB8 ITM2A ITPR2 JAG1 JCHAIN KANK4 KCNMB4 KDM6B KIAA1755 L1CAM LAIR1 LAMA2 LAMA4 LAMB1 LAMB2 LAMC1 LAPTM5 LARP6 LAT2 LCK LCP1 LDB2 LGALS3 LGALS3BP LGALS9 LGI4 LHFPL6 LILRB4 LIMA1 LIMS1 LIMS2 LIPA LMNA LMO2 LMTK1 LPAR6 LPCAT2 LPP LRP1 LRRC32 LST1 LTB LTBP4 LTC4S LUM LY6E LY86 LY96 LYL1 LYN LYZ MAFB MAL MAP1B MARCKSL1 MARVELD1 MATN2 MBNL2 MDK MEF2A MEF2C METRN MFGE8 MFSD1 MGAT4A MGLL MGP MICALL2 MINDY2 MMP2 MMRN2 MNDA MPEG1 MPZ MRAS MRTFB MS4A4A MS4A6A MS4A7 MSR1 MSRB3 MT1E MT1M MT3 MXRA7 MXRA8 MYH9 MYL9 MYLK MYO1B NAGK NAMPT NAV1 NCAM1 NCF4 NCKAP1 NCKAP1L NCOR2 NDN NDRG1 NDRG2 NES NFIB NHERF2 NID1 NKG7 NNMT NOSTRIN NOTCH3 NOVA1 NPDC1 NR1H3 NR2F1 NR2F2 NR4A3 NRARP NRN1 NRP1 NRXN1 NRXN3 NTM NTRK2 NUPR1 OAF OGFRL1 OGN OLFML3 OLR1 OMD OTUD1 OTULINL P2RY13 P2RY14 PABPC4 PALMD PAM PAMR1 PAWR PCDH9 PCOLCE PCSK1N PCYOX1 PDGFRA PDGFRB PDGFRL PDLIM1 PDLIM4 PDLIM5 PDLIM7 PDZD2 PGF PHACTR1 PHLDA3 PICALM PILRA PKIG PLAAT4 PLAC9 PLAT PLAUR PLBD1 PLD4 PLEK PLEKHB1 PLEKHO1 PLLP PLOD1 PLP1 PLPP3 PLS3 PLXDC2 PMP2 PMP22 PODXL PON2 POU2F2 PPDPF PPFIBP1 PPP1R14A PPT1 PRELP PREX1 PRNP PROS1 PRRX1 PRSS23 PTAFR PTCH1 PTGDS PTK2 PTP4A3 PTPRG PYCARD RAB13 RAB32 RAC2 RAMP2 RARRES2 RASGEF1B RB1 RBMS3 RBP1 RBPMS RCN1 RCN3 RDH10 RDX REL RELN RGS10 RGS19 RGS5 RHOG RNASE6 RNASET2 RND3 RNF130 ROCK2 RRAS RUNX1T1 RUNX3 S100A13 SASH1 SBSPON SCARA5 SCCPDH SCD SCIN SCN7A SCN9A SCRG1 SDC2 SDC3 SDCBP SELENOM SEMA3B SEMA5A SERPINA1 SERPINF1 SERPING1 SERPINH1 SFRP4 SGCB SGK1 SH3D19 SIT1 SKAP1 SKAP2 SKIL SLC12A2 SLC1A3 SLC22A17 SLC44A2 SLC4A7 SLC8A1 SLCO2B1 SLCO3A1 SLIT2 SMOC2 SNCA SNCG SNRK SOCS6 SOD3 SORBS2 SORCS1 SORL1 SOX10 SOX18 SOX2 SOX9 SPARC SPARCL1 SPI1 SPINT2 SPON2 SPRY1 SPRY4 SPTBN1 SRPX SRPX2 SSPN ST3GAL6 STARD13 STK17A STK17B STOM SYK SYNE2 SYT11 TAGLN TAGLN2 TAOK3 TASL TBC1D10C TBX2 TBXAS1 TCEAL9 TCF4 TEAD1 TENM2 TFEC TFPI TGFB1I1 TGFBI TGFBR1 TGM2 THBS1 THEMIS2 TIMP1 TIMP3 TINAGL1 TJP1 TLR1 TLR2 TLR7 TM4SF1 TM4SF18 TM6SF1 TMEM176A TMEM204 TMEM98 TMOD2 TNFRSF19 TNFRSF1B TNFSF13B TNS1 TNS2 TNXB TPM1 TPM2 TREM2 TRIB1 TRIL TSC22D1 TSC22D4 TSPAN7 TTYH1 TUBA4A TUBB2B TWIST1 UACA UCHL1 UCP2 UTRN VAMP8 VCAN VGLL3 VIT VSIG4 VWA1 VWF WWTR1 XKR4 YWHAH ZBTB20 ZCCHC24 ZEB1
